Source: Rummagene, which extracts columns of genes from supplementary tables. Genes are given as human symbols even where the study used another organism, and not in the table's order.

Genes (5): BRAF, EGFR, PIK3CA, NRAS, KRAS
Column: oncotarget-07-39293.nxml--Gene; oncotarget-07-39293.nxml--Mutations
Caption: Overall, 11 mutations in 10 of **2**  Mutation frequency in different cancersKRASΣNRASBRAFEGFRPIK3CA

Paper: PMC5129933
